Paper: PMC7427785
Gene lists read by software from the paper's tables and supplementary files (Rummagene). Names were converted to human gene symbols, whatever the organism studied; row order is not kept.

Column: 41598_2020_Article_70800.nxml--Protein_symbol
Caption: and that several of them have a role in multiple fundamental intracellular pathways (Table **4**)  List of proteins from the proteomic analysis found to be involved, as an effector or as a regulator, in different cellular pathways: Wnt/β-catenin, AKT, TGF-β and NF-kBARPC3SEC24CCDKN2AIP/CARFCUX1DDRGK1ENGEPB41/protein 4.1 REPB41L2/protein 4.1 GHIPK1ITGB5KHDRBS1/SAM68LRP1/CD91PBXIP1/HPIPPSPC1RAB39ASPARC/OsteonectinSPARCL1STIM1
Genes (58): AHCYL1, AHCYL2, ATP1B1, ATP2B4, B3GLCT, BCAP31, BET1, CARF, CHAMP1, CISD1, CKAP4, COL4A3, COL4A6, CRYAB, CUX1, DDRGK1, DNAJC1, EARS2, ENG, EPB41, EPB41L2, EPB41L3, GOLM2, GOSR1, GPX1, H2BC3, HGD, HIPK1, HSPA2, ITFG1, ITGB5, KHDRBS1, KTN1, LOXL3, MGARP, MPP7, MYEF2, NIT2, POLDIP3, PSPC1, PURA, RAB39A, RRBP1, SCAMP1, SPARC, SPARCL1, SRP54, STIM1, SVEP1, TCERG1, TCOF1, TF, THYN1, TMED3, TMPO, VAMP2, VAMP4, ZFC3H1

Column: 41598_2020_Article_70800.nxml--Protein_Symbol
Genes (11): ARPC3, CUX1, DDRGK1, ENG, HIPK1, ITGB5, PSPC1, RAB39A, SEC24C, SPARCL1, STIM1
